Paper: PMC9381093
Gene lists read by software from the paper's tables and supplementary files (Rummagene). Names were converted to human gene symbols, whatever the organism studied; row order is not kept.

Column: epi-21-0600_supplementary_table_2_supp2.docx-0-Unnamed_0
Caption: Click here for additional data file
Genes (5): FOLH1 NKX3-1 AR PTEN ERG
